Paper: PMC12237353
Source: Rummagene, which extracts columns of genes from supplementary tables. Genes are given as human symbols even where the study used another organism, and not in the table's order.

Column: medi-104-e43025.nxml-Table_1-Target
Genes (6): HRAS, NRAS, PIK3CA, PIK3CB, PIK3R1, RHOA
